Paper: PMC5095009
Source: Rummagene, which extracts columns of genes from supplementary tables. Genes are given as human symbols even where the study used another organism, and not in the table's order.

Column: oncotarget-07-36407-s002.docx-0-GeneSymbol
Caption: downregulated by 5.6-fold and 5.5-fold, respectively, in AJUBA-depleted cells compared with the control cells (**Supplementary Table S1**)
Genes (130): ABCA1, ABHD2, AGPAT3, AHDC1, AJUBA, ALPP, ANXA3, AP3B2, AP3S1, APC, ARHGAP30, ARHGDIB, ATP1A3, ATP8B2, BICDL1, BNC1, C17orf58, C21orf91, CA9, CALML3, CAMK2N2, CAPZA1, CARF, CARMIL2, CARMIL3, CASP3, CEP19, CFAP126, CHGB, CLDN1, CLDN11, CLDN18, CLDN22, CPOX, CRTAC1, CTXN1, CXCL3, CYP1A1, CYP2B6, DHFR2, DIRAS1, DISP2, DNAAF4, DSG2, DUSP4, EGR2, EGR3, EGR4, ENC1, FAT2, FFAR4, FGD3, FOLR1, FOS, FOSB, GABRP, GAL, GALNT3, GBP6, GJB6, GOLGA7B, GSTA1, HES2, HMOX1, ICAM1, IL6, JPH2, KCNIP2, KCNQ2, KIAA0408, KRT1, KRT15, KRT77, LOX, LPXN, MAF, MAN1A2, MAPK8IP1, MAPK8IP2, MMP10, MMP13, MOB1B, MORN2, MRC2, MTCL3, MTR, NOTCH3, NR4A1, NTS, OLFML2A, OTUB2, PDCD4, PDK1, PGBD5, PLEKHA1, POGLUT3, PTPN14, RAB27B, RCAN1, S100P, SACK1A, SAMD12, SCG2, SERPINE1, SLC2A3, SLC43A2, SLC68A1, SLC8A2, SMPDL3B, SPARC, STEAP2, STMN3, STON1, SYP, TCIM, TGFBI, TIMP3, TMEM145, TMEM151A, TMEM156, TMEM198, TRIM66, TRIML2, UBD, UBE2N, UGDH, UNC5A, VEGFC, VGF, ZNF750
